Paper: PMC4769841
Source: Rummagene, which extracts columns of genes from supplementary tables. Genes are given as human symbols even where the study used another organism, and not in the table's order.

Column: 12906_2016_Article_1046.nxml--Gene
Caption: denaturation at 95 °C for 10 s and annealing/extension step at 60 °C. Table **2**  Sequence, accession number, length of amplicon and the name of the gene of the primers used in the qPCR analysisACTBGAPDHVEGFFOXM1GLUT1MMP9MRP1NF-KBCXCR4
Genes (7): ACTB CXCR4 FOXM1 GAPDH MMP9 SLC2A1 VEGFA
